Paper: PMC12703716
Source: Rummagene, which extracts columns of genes from supplementary tables. Genes are given as human symbols even where the study used another organism, and not in the table's order.

Column: bjaf064.nxml-Table_3-Receptor
Genes (23): TAS2R1, TAS2R10, TAS2R13, TAS2R14, TAS2R16, TAS2R19, TAS2R20, TAS2R3, TAS2R30, TAS2R31, TAS2R38, TAS2R39, TAS2R4, TAS2R40, TAS2R41, TAS2R42, TAS2R46, TAS2R5, TAS2R50, TAS2R60, TAS2R7, TAS2R8, TAS2R9
